Source: Rummagene, which extracts columns of genes from supplementary tables. Genes are given as human symbols even where the study used another organism, and not in the table's order.

Genes (13): ALPL, CLCN5, CYP27B1, CYP2R1, DMP1, ENPP1, FAH, FAM20C, FGF23, FGFR1, PHEX, SLC34A3, VDR
Column: main.nxml--Gene
Caption: Additionally, a 13-gene Invitae hypophosphatemia panel (https://www.invitae.com/en/hypophosphatemia) (**Table 1**)  Genes tested on the Invitae hypophosphatemia next-generation sequencing panel (https://www.invitae.com/en/hypophosphatemia), with associated localization, diseases, and pathological mutations (Lloyd et al., 1996; Priante et al., 2017; Root, 2018). Panel is sensitive to deletions, insertions, duplications and copy number variants, and single-nucleotide polymorphisms (SNPs). AD = autosomal dominant, AR = autosomal recessive, VDDR = Vitamin D-dependent ricketsALPLCLCN5CYP27B1CYP2R1DMP1ENPP1FAHFAM20CFGF23FGFR1PHEXSLC34A3VDR

Paper: PMC7804981
